Paper: PMC11342783 (part 1 of 2)
Gene lists read by software from the paper's tables and supplementary files (Rummagene). Names were converted to human gene symbols, whatever the organism studied; row order is not kept.

Column: mmc2.xlsx-protein-Unnamed_6
Genes (481): KARS1, C3, ATP5PB, RAP1A, HSPB1, CNP, SLC25A6, SRP72, KRT3, ITGA3, RAB5C, LMNA, SNRPA1, TGM1, DDX5, TCP1, TFRC, DNAJA1, DHX15, CLPX, CSF3, CALR, CLTC, AGA, EEF1G, ITGB1, SNRPD2, ETFB, TNPO1, CLNS1A, RARS1, ITIH2, HKDC1, CTIF, CCT5, TPR, DIRAS2, TUBB4B, LTF, NPEPPS, PRDX6, TMPRSS11E, ALYREF, SLC7A5, PTBP1, KRT81, P4HB, MCM3, KRT77, RPL15, TUBA4A, H2AC25, FABP7, HSPA5, MRPL16, HNRNPA0, PHB2, MIF, OCIAD2, SMCHD1, RPS8, HSP90AB1, ATP1B1, GOLT1B, HSD17B12, ITGA1, BTN1A1, DRG1, RTCB, RAB10, IGF2BP2, HNRNPU, PSMB2, PSMD3, IDH3A, SF3B2, FLNC, ENO3, HSPA9, PFKP, PSMB6, MTHFD1, KRT1, GSTP1, PSMD14, SFPQ, GTF2I, THBS1, ANXA5, LMNB1, EIF2S1, EPRS1, SPAG5, WARS1, HNRNPH1, MSN, PSMD7, RPL35A, DDX1, SNRPD3, CAPZB, SERPINB10, AP2B1, ATP1A1, SERPINA12, RPS7, EFHD2, SYTL5, GDI2, VCL, PLIN3, SFN, TLN1, ATP5ME, DBN1, CAPNS1, MACROH2A1, GDF15, CAVIN1, PSME1, NUP93, OLA1, SDR9C7, DSP, HMGA1, PIPOX, TMPO, DSG1, EFTUD2, KIF11, COXFA4, CANX, MGST2, LONP1, TUBB6, U2AF2, NONO, SSB, CTNNA1, CAT, DDX39A, CCT3, GNB3, NCCRP1, PREPL, WDR91, RAB7A, RALA, HNRNPR, OSBPL8, TUBA1B, CSRP1, PCNA, ATP5MJ, RPL27, YWHAE, RPS20, JUP, CBX5, PSMA5, GEMIN5, H1-2, HDLBP, TOMM40, H1-4, YWHAB, RCC2, HSPA2, CSTA, TUBB2A, DSC3, RACK1, RUVBL2, TAGLN3, MCM4, KRT10, NDUFAF4, A2ML1, SRRT, PFN1, GSDMA, TALDO1, FTL, PDIA6, BLMH, IFI16, MYL6B, ANP32B, CLIC1, DSC2, COPA, EIF4A1, S100A9, FSIP2, TRIM25, RPN1, F5, BSG, HADHB, CCDC138, PCBP1, S100A4, TOMM22, ARF3, ATP5F1B, LAMP1, CCT2, SLC25A5, TUFM, NME1, KRT80, SPTBN1, CCT8, TKT, RAB1B, ACTN4, WDHD1, EXOSC4, RPS15, UQCRC2, EEF1A1, ACTN1, CALML5, KRT75, CST6, APOE, HNRNPM, TUBB, ARF4, AZGP1, DHCR7, PABPC4, KRT17, HINT1, MCM5, MBOAT7, SNU13, COX4I1, EWSR1, GPI, HSD17B10, HNRNPL, DDX3Y, S100A7A, KPNA2, DNAH8, PSME3, IGF2BP3, IL36G, GARS1, CCDC81, YWHAQ, ALMS1, NOP2, SNRNP200, AFG3L2, SPTAN1, ELAVL1, YBX3, NUDT5, DSC1, CCT7, IPO7, QARS1, MYL12B, POLR2B, PSMD11, KRT23, ACADVL, CCT4, ACSL3, S100A14, BAX, RUVBL1, SLIRP, PRPF19, DHX9, ENO1, SQSTM1, CCN1, CCT6A, GLS, EEF2, KRT78, APOD, ATL3, IKBIP, XDH, GFPT1, CPT1A, LPL, DCD, ANXA1, ERH, TMEM109, PSMB5, ARL8B, SLC3A2, HNRNPK, PKP1, IARS1, GGH, TMEM177, RALY, SHMT2, GRN, SCYL1, IQGAP1, TRIM21, TGM2, RPS16, TMEM43, TMED10, ANXA7, PDIA3, KHSRP, SPP1, DARS1, STIP1, ILF3, PDCD5, DECR1, EIF4G1, MAT2A, KLK5, PABPC1, YWHAG, RPS14, ZNF512, SERPINB12, LGALS3, A2M, PUF60, HNRNPD, MDH2, FLNA, VARS1, ATP5F1A, XRCC5, PDIA4, NAP1L1, FAM194C, HNRNPC, KRT20, HSP90B1, CBR3, ST13, GNAL, FLNB, PSMD2, S100A6, SLC25A12, EHD3, PHGDH, G3BP1, FUS, EZR, MCM6, EPHB6, H1-5, RAB5A, SF3B3, RPN2, SNRPN, PSMA8, HNRNPA1, CAPRIN1, RPS6, PSMG1, SBSN, KRT16, EEF1D, DDOST, CAND1, ATP5F1C, LARS1, KRT73, ACO2, PLP2, RPS13, DDX17, TMX1, MARS1, CDSN, MAP4, HMGB2, SLC25A3, PTPRS, CHMP4B, YARS1, RPS19, CTSC, SF1, SERPINH1, PSIP1, ALDOA, CNN3, SEMG2, TAF15, KIF27, SNRPB2, MYH9, VDAC3, RPLP0, PRDX1, DDX6, SSR1, KRT7, KRT9, C1orf116, EIF3M, EIF2AK2, LRRC59, XRCC6, VAPA, TOR1AIP1, WDR48, SEC61B, S100A8, RPS3, HADHA, RAB2A, CS, SERPINE1, MTDH, DPP6, BASP1, SERPINB7, BANF1, CAV1, ALDH1A1, UPF1, SSR4, CASP14, UGDH, RC3H1, LASP1, PCMT1, HYOU1, ACTA1, RAN, YWHAZ, FASN, TRIM28, TPI1, VIM, IMMT, SCN2A, LETM1, KRT2, SERBP1, RPL10A, KPNB1, VCP, PSMA2, KRT34, YBX1, SRP68, VDAC2, RPLP2, PARP14, ARG1, ACAA2, LMNB2, CKAP4, AIMP1, MTA1, RPS3A, RPL7, PLEC, DLST, AHNAK, SRPRB, HSPA8, KRT14, ALB, SDF2L1, RPL22L1, H2BC5, PLOD3, KRT5

Column: mmc3.xlsx-protein-Unnamed_6
Genes (1850): PGRMC2, RNF213, TPR, CANX, DPYSL2, PGLS, MAP1B, ARG1, CRYZ, PECAM1, AHSA1, ESYT1, GEMIN5, SPAG1, PDIA3, DIP2B, INF2, TOP2B, PRKAR1A, CSRP1, PHLDB1, YWHAZ, CEBPB, PRXL2A, TCP1, SNRPA1, BICC1, POLR3C, MGST1, ACP1, ANXA5, SCIN, SH3GLB2, PFN1, DDX3Y, PSMC5, MFGE8, XRN2, SF3B3, CBR4, MAP4K4, PSMC3, RRS1, PTPMT1, KMT2D, DNAJC9, HIP1, PAK2, QKI, SLK, TUBG2, PSME1, CALR, EEF1D, PFKL, SART1, NELFE, P4HA2, PSMB1, TRIM23, MRPS27, TIAL1, UQCC1, KRT16, SEC23A, SEPTIN7, FH, LSM14A, SYAP1, GOLIM4, HARS1, IDH1, CAV1, TRNT1, PURA, FER1L5, NAA15, RARS1, OLFM4, IMMT, VPS26A, ACTR2, MCM4, CSTA, P4HA1, SLC2A3, RAD23A, VDAC3, VTA1, CHKA, NAP1L1, HYOU1, NGRN, DHFR, HP1BP3, ARL13B, CAB39, NUDT5, HNRNPK, RSL1D1, PTGR1, NCOA5, PMPCA, PEDS1-UBE2V1, NUP155, THEM4, PRKCSH, CD9, UCHL5, NDUFA13, HSD17B2, CFAP53, CDH17, VMP1, DLST, ABHD14A-ACY1, LAS1L, FAH, NSF, ZER1, SUPT6H, RELA, DSTN, DLD, GOLM1, PREPL, RILPL1, SNX3, MIS18A, NMT1, AFG3L2, MGME1, NOP14, METAP1, BRI3BP, HNRNPA0, UAP1, DSP, HMOX1, LARP1, F2, DHX29, ATP5MJ, PSMB6, SRI, PIGR, NHP2, ILF3, RPS15, NME2, USP16, FNBP1, WARS1, KRT34, MRPL15, MGST2, BCKDK, HNRNPM, HNRNPUL1, SNRNP70, ARF4, SLC25A22, CNDP2, SEC31A, CTPS1, DSG2, TMED10, IARS2, ERC2, COPS2, EPRS1, SLTM, ARL3, PSMA3, SDK1, REEP5, SND1, WDR36, NCAPD2, CD2BP2, DZIP1, TMED2, FLNA, PLOD2, TTC1, ZC2HC1A, BTN1A1, POLRMT, RFC5, PDE12, CPAP, RAB3GAP1, SURF4, POLR2C, GLG1, ACSL3, PUS1, BLVRA, POR, RAP1A, KIF1A, RPS21, TUBB, PPP1CC, LRWD1, DYNC1H1, ARIH1, PRAF2, EIF2S2, SNRPD1, STBD1, PARVA, RBM25, HM13, NAE1, LAMP1, SLC75A1, CENPX, STUB1, AKR1A1, ATP6V1C1, PUM1, MAGT1, AP1B1, USP15, LIG3, GALNT6, PSMD1, ANKRD50, GRPEL1, ZC3HAV1, KCTD3, PRRC1, ERLEC1, TRMT2A, EIF1AX, GARS1, VIM, DNAJC10, PSMA6, NMRAL1, PSMA5, SRPRA, SEC13, CLTCL1, TALDO1, CS, MRPS35, RDH11, TEX10, DERL1, SNRPA, VPS37B, NUP35, RANBP3, GRSF1, MRI1, DCD, COPA, PELP1, OSBPL3, NOL6, MAT2A, COPE, GPD2, PAF1, SEC23IP, IDE, CYRIB, HUWE1, UPK1B, KIFC1, ACOT8, TRIP13, AAK1, ATP1A1, CEP85L, FN1, UBR4, PYGB, CBR1, VARS1, GANAB, MMS19, ESYT2, UBE2M, TAGLN2, PYCR3, TRA2B, CIP2A, MAP7D1, ADD3, STRAP, HNF1B, SEMA3C, DDX56, USP10, AHCY, KRT17, MUC15, GLS, SUN2, SLIRP, CMAS, CCT4, FAM50A, ITPRID2, CHAF1A, DNM2, PRKACB, KRT2, EIF4G2, SLC3A2, PDHB, MTPAP, CPNE1, SRSF3, MYEF2, PSMD5, ARFGEF2, SERPINB9, EIF2B5, RAB5B, GOLT1B, ACTA1, AGRN, NIPSNAP2, AP3B1, TM9SF4, MYO1C, MEMO1, EIF5, TMEM205, NUP62, PPIE, OCIAD2, UMPS, PEPD, PRELP, EHD1, CPSF6, PUM3, VCP, RPL35A, PCM1, SMC1A, PUF60, UGDH, SUPT16H, RFC1, HSPG2, PSPH, TFB1M, YME1L1, PLIN3, ACAA2, CSNK2A2, UBA6, ATP6V1E1, PRKDC, SLC25A5, WDR12, ARHGEF18, CNN3, MACF1, PCBP1, GTPBP4, TM9SF3, EEA1, PPP2R2A, MRPL54, SUCLG1, TTYH3, ANKFY1, PGM2, NOB1, AKR1B1, NCAPG, OSBPL8, SAFB2, RACGAP1, PPP1R12A, IFI35, SPP1, MCCC2, BST1, KIF23, XPO1, SOD2, RNH1, ADRM1, SF3B4, SPECC1, KRT10, HSD17B10, CTNND1, SSRP1, RAB8A, CYP27A1, ACAD9, BOP1, TMTC3, KRT78, PLP2, KPNA6, YTHDF3, ESD, PC, THOC2, CRNN, CCT2, LARS1, WDR6, ACTL6A, EEF2, LRRC59, GFUS, ARL1, LMAN2, MYO1B, CASP14, RALA, FKBP8, TFRC, ARHGEF1, S100A4, SBDS, ALDOC, SEC11A, EPS15L1, SAMHD1, STX10, CUL1, PLEC, LCP1, ABCD3, BASP1, DHX8, RBM8A, TRMT1, LAMP2, DNPEP, SLC26A2, CAPZB, GNB2, DOP1A, OCIAD1, DHX9, CHTF18, MRPL11, PDE3A, EPB41L5, KIF3A, FOXK1, PTPN23, SCAF8, BANF1, FABP3, SNRNP200, PSMG1, FKBP5, B4GALNT1, VAPB, TMX1, NLE1, PHC2, HSD17B4, SMC2, NAA50, CRABP1, NAPRT, ABCB1, DECR1, ACADM, PSIP1, CSTF1, CTNNB1, PDF, DDX39A, SERPINA12, EFHD2, RPS16, ARPC5, BCAP29, PLD3, PPOX, TAF15, SMARCA1, PSMC4, LGALS3, VCAN, CETN3, MFN1, SBSN, YWHAG, SMC6, UBA3, TGFB2, GLA, PUM2, ERLIN2, A2M, ZNF311, WDR76, PHB2, EHD2, HTT, DDX23, NCKAP1, AP3D1, PDLIM4, SNU13, NPEPPS, VPS35, STAU1, DPM1, PSMD3, ORMDL2, CDH2, DDX18, ANXA3, PRPS2, PDLIM7, PLPP1, DDX6, ASPRV1, FHL2, PSMC6, ALDH6A1, DHX40, ERMP1, ZBED1, TXNRD1, PIP4K2C, MSH6, FGFR3, ACAA1, ALDOA, PARD6B, DYNC1I2, WDR91, NUP214, PGRMC1, CTBP1, FUS, FLOT2, AP1G1, OAT, SACM1L, MAP4, BAX, GOT2, PALLD, SERPINE1, LETM1, TOMM22, HK3, SPTLC1, DDX39B, NUDT21, HCFC1, COPB1, ELAVL1, MAVS, SNW1, DHX15, MRPS23, MCM7, TAP1, CFDP1, CEBPZ, CNOT1, RPAP3, PRMT1, WWTR1, COPB2, MRM1, TUBB4B, CDC5L, MYH9, DHX30, NOC2L, ATP5F1B, RDH13, GSPT1, PAX8, HDAC2, LASP1, NCSTN, DPYS, BTF3L4, NDUFV1, NELFB, UBAP2, NUDCD1, HIBADH, TXNDC5, MRPL37, DYNC1LI1, VPS53, KRT7, RAB11B, CDH6, CSDE1, NAMPT, MTR, PRPF19, NOP56, MBOAT7, BMAL2, HSP90B1, SPAG9, GEMIN4, ALAD, ZNF512, NUP54, USP7, KHSRP, IMPA1, ACTR1A, GRWD1, EDF1, SERPINH1, RPL22L1, BAZ1A, BCAP31, CYP51A1, CCT8, TBL2, ORC4, GAPVD1, PSMD13, TSG101, SLC7A5, COTL1, UBA2, NHLRC2, ZC3H15, WDR43, DIRAS2, STOM, MED12, DNMT1, IPO4, ALB, UBE2H, IGF2BP1, ENO3, DSC1, USP8, C11orf58, NEDD4, H1-2, NIBAN2, ITGA3, DENR, NME1, KCTD12, CHMP6, EIF2B3, GRN, MTUS1, RAB6A, POLD1, LUZP1, PSMD8, DNAAF5, CAPRIN1, USP5, PNKP, ZC3H7B, ETFB, KRT12, FARSA, EIF2B4, PDGFRA, PSAT1, WASHC4, PRMT5, PPP1R12C, TRMT61A, EIF3M, HMBS, ERO1A, MGST3, EEF1E1, PTGFRN, APOE, MVP, CBX5, FUBP1, SMARCA5, SEPTIN9, UTP18, ACO2, DBNL, CEP170, DYNC1LI2, MAGED2, PPP6R3, LCLAT1, MTHFD2, RFC2, ALDH4A1, CAVIN1, ASAH1, GCN1, TRIM25, SEC24C, TRIP12, PTK2, PSME2, UTRN, LSM12, MOGS, NOP58, TMX3, LNPEP, DAP3, KPNB1, SLC4A7, TRIM21, PLAA, PGAM5, TBC1D1, HMMR, U2SURP, HNRNPH1, NUP160, LRRC8C, CD44, KRT77, ARHGAP29, CLUH, RACK1, SAMM50, YWHAB, SAFB, GNA11, HSP90AB1, SRBD1, NASP, PPP3CB, BAG2, THRAP3, KANK2, ACBD5, SERPINB12, ERP29, COX16, ADAR, PGM1, ECI2, SEPTIN2, TRAP1, COPS4, ACACB, RHOB, RAB14, TUBA4A, FAM120A, NSUN2, ALDH18A1, SAE1, DST, TWF1, WTAP, SDHB, KIF3C, THOC1, LUC7L, PCMT1, IFI16, AGPS, EPB41L3, HACD3, ISOC1, TES, SEC61A1, NDUFS3, KIF5B, RUVBL1, RABEPK, EPHA2, TP53I3, PSMD6, NUDT1, RNMT, SCAMP2, TIGAR, EHHADH, HSPA8, MTHFD1L, PAFAH1B3, DDX17, GMPPB, PPP2R1A, HOXD9, POLDIP3, RPS8, SCNN1G, ANXA7, MYBBP1A, G3BP1, AKR1C3, PDIA4, EAPP, PDXDC1, SEC22B, RAB5A, PAFAH1B2, LGR6, VCL, KTN1, PTCD3, PURB, TOP1, IDH3A, CRKL, UPF1, GPX8, TFCP2, KRAS, CCT5, TPI1, COX4I1, IFIT3, CRIM1, RRP12, LARP4, STK3, NUP93, ATP2B1, ECM1, BLVRB, RAN, ATP6V1B2, SSR1, PPL, MTAP, EIF2S1, SORBS1, HEXIM1, FUBP3, LIMA1, EFL1, SMG7, GLOD4, IGF2BP3, ARPP19, ST13, LTF, PCK2, ATP5F1C, HSPA4L, FKBP11, MPST, RTRAF, WDR1, DIAPH1, KRT5, TNS3, RAB3D, APOB, MDH1, TPX2, MCAT, MTA1, PRKAR2B, ACTN1, RANGAP1, ATAD3A, SHMT2, SDF2L1, SLC4A2, ARCN1, PITRM1, ALDH7A1, ISYNA1, C1QBP, CAND1, URB1, RBM12B, PRDX3, DPYSL3, MTDH, CD2AP, DHRS7, PSMA2, ACTR10, EIF2B2, MALT1, RBM10, LUC7L2, BIN1, ADGRG1, EDC4, KRT1, ATP6V1A, HDGFL2, DAZAP1, COMMD9, UBA1, SNRPD2, HKDC1, PLGRKT, GTPBP1, DDX42, CCNK, BCAR1, HSPH1, TRUB2, PAFAH1B1, DTYMK, MRPL48, THUMPD1, SRRT, KRT14, FAF2, DHX38, PTBP3, API5, USP14, ARF5, STARD9, OGDH, GNPAT, HLTF, DNAJB12, UBR5, APRT, CYCS, UQCRB, EMG1, SEPTIN8, DRG1, H1-10, PRDX4, PGP, XDH, ALYREF, PUS7, PDS5A, ATXN10, PXN, TCEA1, SEC24A, NARS1, GRHPR, BNC1, KNTC1, ARL8B, SRSF2, ARHGAP1, RCC2, MARS1, BAG3, LYAR, CDSN, H1-5, PSMA4, TBCB, ENG, PSMD14, MFAP1, SLC25A10, RPS3, PDLIM5, RPS19, PDCD11, ASNS, SLC27A1, SPR, ADH5, NSFL1C, RAB1B, S100A7A, SNRPD3, LARS2, ITIH2, HELZ, PDLIM2, GOLPH3, DNAJB1, CISD1, LGALS1, FMNL3, LRRFIP2, PSMC2, CXCR6, LPP, DDX1, TOM1, GLO1, SCP2, SNX2, RC3H1, A1BG, GPAT3, LAMC1, MYO9B, AASDHPPT, XPNPEP1, SCRIB, RTCB, ACTR3, RPN1, DRAP1, PACS1, A2ML1, KARS1, MRPL41, UBR1, APIP, KPNA3, POLR2E, EXOSC10, SERPINB10, PDCD2, WFS1, ALDH1B1, RALY, TMED7, RBM17, SLC25A24, COL5A1, PTPN1, UFD1, KRR1, SULF2, NCBP2, BID, SQSTM1, PTRH2, KRT80, CPT1A, ATP5PB, PPA2, CCDC6, CDC42BPB, RPS14, CXADR, RER1, XRCC6, AOAH, IPO7, LDLR, RRP15, FKBP10, DSC3, CLPX, FADS3, ATP13A1, LMNA, LAMB1, NDUFS2, PATL1, UBAP2L, PSMA7, EIF5B, PROSER2, EEF1A1, PRPF31, EIF4E, NUDC, FIS1, DUS3L, SNRPB2, CAD, ZFYVE1, HMGA1, FBXO3, EPS8L2, RSL24D1, S100A8, UQCRFS1, GNAS, RPS13, SRGAP1, SRSF1, LRP1, PLOD3, RPLP1, COG4, ERCC6L, VAMP7, PLCG1, EHD4, RAB7A, NNT, CTSZ, PRICKLE2, RAB18, RINL, PTER, COPG1, H1-1, SMC3, AP2M1, CAPG, GMPS, HNRNPC, CACYBP, ZNF638, FLOT1, AKAP12, PRPF40A, RPA1, BLM, ITPA, MRPL16, H2AZ2, AFAP1L1, M6PR, BLMH, PPA1, PRKCI, COLGALT1, HAT1, DSC2, NOLC1, HSPBP1, S100A6, NPLOC4, HEATR1, CALD1, FSCN1, P4HB, TIMM23, CDK2, STAT3, KLK5, SERPINI2, FKBP15, TRIP10, NXF1, PES1, PFAS, TNRC6B, LUC7L3, NUP85, RHEB, IK, ATP1B1, SEPTIN10, SRSF7, CLPTM1, ANKMY2, DDX3X, CSTF2T, UQCRC2, YWHAE, HSPA14, NDUFV2, GPNMB, NXN, SMC4, TMEM126A, KRT23, TAGLN, PSME3, MCM2, LTA4H, ANP32B, NSDHL, RFC4, RPN2, RDX, GDI2, CCT3, KIF20A, CAPN2, PSMB2, PHLDA2, SMAD3, ADD1, STT3B, TUBB4A, LGMN, DGKA, ALDH3A2, TAMM41, RIF1, COPZ1, MTHFD1, SUN1, SNX8, DNAJC7, EEF1G, LRRC47, SSB, ACADS, LMNB1, SNRPN, YWHAQ, TSPOAP1, TMPRSS11E, TMEM43, RO60, HNRNPR, RBM28, CALU, IDH2, JUP, MACROH2A1, PPM1G, SCAMP3, POLR2B, NT5C2, DARS1, HMGB2, KHDRBS1, GNAI1, G3BP2, DSG1, KRT73, SSBP1, FLII, KPNA2, PTPA, GART, H2AC25, NDUFA9, MRPL4, DNAJA1, RAB2A, DIS3, SLC25A11, PFKP, ARAP1, ATP6V1G1, ARPC4, THBS1, GOSR2, TJP1, FBXO22, PCNA, SHMT1, TSR1, REDIC1, ASL, PBK, TUFM, RRBP1, DBN1, NCBP1, XPNPEP3, H2BC5, XPOT, SEC16A, CDC42, RAB21, GSS, PLEKHA5, RPS3A, SERPINB7, DNAJC13, MPHOSPH9, GPX1, BTAF1, ACAT1, TARS2, DDX27, RPS20, RPRD1B, ACOT9, SERBP1, HNRNPA1, SNX6, STIM1, NAT10, TOLLIP, AGK, H1-0, PABPC4, GALK1, XRCC5, IKBIP, TXLNA, CHD8, RANBP2, MYL6B, HNRNPL, EZR, PSMB4, SEMG2, CYB5B, TLN1, KIF2A, OPA1, KIF2C, ACSF3, TOMM70, PSMB5, PPAT, SNX4, ATP2A1, RPL10L, FKBP4, MPDU1, PITPNB, RRP1B, FDXR, DCAF1, POLDIP2, AP2A1, HNRNPU, YWHAH, RRM2B, PRDX1, COA1, BAZ1B, NONO, MAPK1, SFN, GSTP1, CUTA, ERGIC1, TGM2, IARS1, HDLBP, SRM, KLHL20, KNOP1, MYO18A, ABR, CHMP4B, CLEC2B, MSN, CAT, FASN, YARS1, HADHA, MAP2K3, LONP1, FMR1, COX5B, KRT9, CDC73, MRPL39, BZW2, RAB9A, PYGL, SH3GL1, IGF2BP2, NAA10, ERH, UCK2, CP, ACOT7, HSPA4, DERA, ME2, NUMA1, HADHB, CDK6, APOD, CLIP1, TNPO1, IQGAP1, DSEL, CLASP1, USP11, ECPAS, VKORC1L1, RCC1, TMCO1, SPTAN1, ZNF207, TSNAX, SF1, RPL7, USO1, C3, RBM19, ANXA1, GLRX3, GCLM, CKAP4, HNRNPDL, CAPZA1, SCYL1, MLEC, MYO1E, TRIM28, EML4, CAST, TOP2A, PREB, YBX1, PABPC1, CYP2S1, MSH2, ENDOG, NQO1, CTSL, AK3, CTTN, IPO9, UBR2, ZYX, MYL12B, ATP2A2, PLRG1, HSDL2, MDH2, EWSR1, TYMS, SUPT5H, SUGT1, NUFIP2, DKC1, EFTUD2, MYADM, RRP9, TMEM165, HSPB1, PREP, PSMD11, GBA1, ELAC2, PYM1, CLOCK, NDUFAF4, EIF4A2, CORO1B, MAT2B, HDGF, EMD, S100A9, HTRA1, PHGDH, KRT15, TCAF1, DOCK9, HSPA9, RAI14, RPL15, PPP1CA, ATP6V1H, MARCKS, PNPT1, NOP2, MKRN1, AIFM1, PFDN2, MYG1, CAPNS1, MPO, TGM1, PSAP, F2RL1, LMNB2, AXL, STK25, TPD52L2, CD63, ACTN4, TUBA1A, TTLL12, H1-4, DNAJB6, SRP54, UBE2K, CIAPIN1, TBL3, RPS6, MYOF, BSG, DNM1L, AGL, NAA35, CCN1, HSD17B12, APOBEC3G, MICAL3, YARS2, MPRIP, CLIC1, MRPS2, HSPA5, PSMD2, TMED4, CGNL1, MKI67, PDLIM1, SNRNP40, H2AX, GMPPA, G6PD, PRDX2, TUBB6, DYNLL2, CENPV, RPLP0, LMCD1, IDH3B, TMED9, VASP, PDHA2, CHERP, CLTC, AK2, GNAI2, TRIM33, PSMD7, SSR4, ADNP, LDAH, STOML2, ADAM10, CHD4, TIMM44, PLIN2, KRT85, RBMS1, CNOT12, SUCLG2, SPTLC2, PON2, NEMF, RIN1, SPCS3, RPL10A, CSK, MIOS, ILK, DNAJC5, RRAS2, TUBB2A, AZGP1, CCDC22, MCM6, CDC37, PPIA, TTC5, ENO1, UBQLN2, AIFM2, ZW10, TMPO, PPP1R14B, CNP, PPP2CA, GTF2I, KRT3, AP1M1, RPS7, DDX5, PRDX5, ARHGDIA, SF3A2, PDIA6, METTL1, TRIM24, ANXA6, VAT1, PARP1, STMN1, CPNE3, AIMP1, ACOX1, UQCRC1, FXR2, ARFGAP2, ITGB2, MAP2K2, ITGB1, DHX36, DHCR7, USP4, GFPT1, CCT7, APAF1, ANXA11, ARF3, VDAC2, PPFIBP1, CKAP5, GDF15, SCN2A, CRYAB, ZFR, PDCD4, PPIF, IPO5, DDX54, CARS1, NFIC, PPP2R5D, PRDX6, FARP1, RBM4B, THYN1, U2AF2, TMEM109, PFKM, ZPR1, PTBP1, LAP3, CPSF1, SRPRB, ZNF326, GPS1, OLA1, EIF4G1, TOR1AIP1, DDX10, PTPN11, CTH, CYC1, SFXN3, GPI, PGK2, MINK1, ANP32E, RAB10, TKT, MIF, LSS, EIF4A1, MTCH1, GPC4, HPRT1, FLNB, CHMP1A, SDC4, FARSB, SEPTIN11, AIMP2, SEC61B, ANXA4, NF1, SRP68, HS1BP3, ABI1, GGH, ERP44, PIPOX, TARS1, ACO1, ELP3, NIFK, BRIX1, CCDC51, PDCD6IP, ATG5, RHPN2, TCOF1, TMED5, BPNT1, AHCYL1, WDHD1, GSN, ATP5MK, CSE1L, DPP9, FAF1, ASRGL1, YTHDF2, SEC14L5, NDUFB10, SMCHD1, SUPV3L1, NCAPH, POLR2A, GNL3, METTL13, DNAAF4, RHOG, ADSL, SF3B1, SAMD4B, PSMB7, SF3B2, TBC1D2, MAPRE1, PSMD12, MIB1, OSTF1, FTSJ3, DDB1, FXR1, ABCA13, RBPMS, CRBN, EIF2A, TOMM40, CLPTM1L, TSLIG3B, TSFM, RAE1, SNX1, HGS, ARPC2, EMC2, NDUFS1, MRE11, PTGES2, BCLAF1, STT3A, ITGAV, RUVBL2, MRM3, CCT6A, ACIN1, PAAF1, CTNNA1, ACADVL, TRIM47, PPWD1, PPP4C, NPC1, LNPK, SERPINB2, METAP2, HNRNPH3, TPM2, SKIC3, SLC25A13, KRT24, FRA10AC1, MRPL12, GET4, NCLN, SPTBN1, PELO, BICD2, ARL6IP5, TBL1XR1, NRDC, RAF1, AP2B1, SF3A1, KRT75, RPL7L1, LOXL2, MOV10, PGD, LCN2, WBP11, YBX3, STIP1, MRRF, PLS1, EIF2AK2, RPLP2, SRP72, ETFA, CLNS1A, FTL, DPP3, PRPF6, ECH1, AHNAK, SKP1, MTREX, SBF1, ACLY, PPP1CB, RPL27, CAPN1, NRBP1, APP, RNGTT, SFPQ, ABCF1, CYP3A5, UTP23, IFT140, VRK1, PICALM, RBM44, QNG1, MYH10, PRRC2B, CLPP, NOL11, GDI1, CCAR2, MT-CO1, LRRC40, CHORDC1, DDOST, DPP7, NDRG1, HNRNPD, AP2A2, YAP1, SLC25A3, HK1, PRKAG1, MCCC1, GOT1, NCCRP1, CRYBG3, GNS, ATXN2L, PKP1, CLTB, ARHGEF2, VAPA, PDS5B, USP9X, HSPA2, CHMP2A, ATP5F1A, MRPS9, DDX24, RAB5C, MCM3, ATP2B4, NAP1L4, NUP50, SF3A3, S100A14, NANS, FLNC, QDPR, NCEH1, STAM, SERPINB6, FASTKD4, UGGT1, DCTN2, PPIL1, ALDH1A1, ATL3, LIMCH1, MCM5, QARS1, DLAT, OGA, FTO, RRM1, SLC25A6, XPO5, DUSP3, PRPF8, CYFIP1, OTUB1, TNPO3, DICER1, OXSR1, TFAM, TCERG1, OXA1L, SLC16A1, PAPSS2, RBM27
